Paper: PMC7109068
Source: Rummagene, which extracts columns of genes from supplementary tables. Genes are given as human symbols even where the study used another organism, and not in the table's order.

Column: 41598_2020_62580_MOESM1_ESM.doc-0-Primers
Caption: FCPCs used in this study revealed surface marker expression similar to MSCs (Supplementary Fig. **1A**)  Supporting Information
Genes (6): ACAN, GAPDH, SOX9, COL1A1, COL2A1, COL10A1
